Gene lists read by software from the paper's tables and supplementary files (Rummagene). Names were converted to human gene symbols, whatever the organism studied; row order is not kept.

Genes (79): MNAT1, MAP3K11, PRKCG, FADD, PIK3AP1, PPARA, UCKL1, VAV1, BTK, PSMD8, MUS81, BIRC5, PRKDC, RAD21, SUPT5H, RAD51, PPP1R11, CADM4, TXNIP, ABL1, SMG1, TUBG1, IRF4, MAST3, CCNB3, NUMA1, SMARCA4, MAP2K2, PPP1CA, CDCA3, MAPKAP1, NUTM1, JAK3, NUDT1, SPINT2, KIF11, IGF1R, YWHAE, GUCY2D, BRD2, CEP131, RPN2, COX6B1, RHOG, RFC5, ETNK2, CKAP5, MEN1, SMC1A, PPP3CA, CTNND1, TRIM24, HSPB1, BRD4, SPC24, MKNK1, AKT2, PAK6, PPP3R1, CDC37, IL17B, TP73, MMP14, B3GAT3, BAD, PDPK1, LRRK1, RICTOR, CSNK1A1, AIF1, TSC2, IKZF1, TRIM28, SYK, RAN, DAXX, GCK, NCOA6, FCSK
Column: BLOODA_ADV-2023-011582-mmc1.xlsx-Suppl_Table_2-Unnamed_1; BLOODA_ADV-2023-011582-mmc1.xlsx-Suppl_Table_2-Unnamed_14

Paper: PMC11176965
